Paper: PMC3594840
Gene lists read by software from the paper's tables and supplementary files (Rummagene). Names were converted to human gene symbols, whatever the organism studied; row order is not kept.

Column: v1.xml-Table_2-Gene
Genes (10): ATR, CCNH, CHEK2, CYB5R3, ERCC6, ERN1, PPP1R15A, RRM1, TNFRSF17, VANGL1

Column: v1.xml-Table_3A-Gene
Genes (11): ATR, CCNH, CHEK2, CYP17A1, ERCC6, GLI1, MAP4K5, NOTCH1, TPP1, UGT2B7, VANGL1

Column: v1.xml-Table_3B-Gene
Genes (13): BCL2, CARD10, CDK4, CYP1B1, CYP4F2, DBH, DCBLD2, ESR2, MERTK, MTHFR, PINK1, STK36, TGFB1

Column: v1.xml-Table_4-Gene
Genes (11): ABCC1, AGTR1, CYP17A1, DGKG, IL15RA, KRAS, MMP9, NFATC2, PPARD, PRDM1, TYK2
